Gene lists read by software from the paper's tables and supplementary files (Rummagene). Names were converted to human gene symbols, whatever the organism studied; row order is not kept.

Genes (1487): PRSS23, RBBP6, JOSD1, TSPAN8, REL, ANKRD55, SWAP70, VAPB, BRD3, NR2F2, KMT2A, SIRT2, MAP7, TIMM9, INSIG1, HFE, GMEB1, VPS28, SMC3, TCTA, NR1H2, PPARG, BTG1, KLHDC2, CORO1A, GTPBP8, LIMK2, DNM1L, CXCL8, IER3, CASK, SPA17, EXOSC4, SYPL1, UNC13B, COX5B, SCRN1, GDPD5, PPP2R5B, VAV3, TIMELESS, GGCX, NUP85, TBX2, TSPAN3, IDH2, FKBP4, COL4A5, GFOD1, NT5DC2, FAF1, NAMPT, TRAPPC3, LYN, NDUFB6, MAP2K4, WDTC1, DCK, NSD1, ALMS1, KCNG1, NAE1, CEBPZ, ANKRD10, DCUN1D4, TFDP1, SPEN, TLE3, HERPUD1, AHCY, OXCT1, DYNLT3, TOR1A, MAPK3, MVP, DUSP14, RAP1GDS1, MRPS2, ATF5, CDCA8, NSFL1C, LCK, CDKAL1, THAP11, FADD, TOMM22, ATF4, SLC29A2, GOT1, PXN, KLHL9, PARL, TGFB1, RPA2, PLP2, MPDZ, RBM6, BMPR1A, MAPK1IP1L, SULT1A1, H2AZ2, HDAC1, FKBP1A, NIT1, IGF1R, MGAT4A, PEPD, PRR15L, STAT5B, DUT, CREG1, SMURF1, DDX10, TRIP10, SNX17, GOLT1B, SMAD4, EVL, ZNF768, CNOT4, EIF4E, ANXA5, MTFR1, LRP10, CYB561, PDHX, CD83, HOMER2, TNFSF4, CDC25A, IRS2, OGFOD1, SDHC, MTOR, LZIC, RAI14, FBXO21, ERCC1, PIP4K2B, RAF1, INTS3, RHEB, SPECC1L, BACE2, SYNE2, GPRC5A, BTG3, DEK, VAT1, BCL2L13, CCDC92, RPS6KB1, LCN2, IARS2, RAB27A, UTP18, SEC61A2, AURKA, FANCL, PTK2, NQO1, CERK, ATP6V0B, GMNN, TM9SF3, CPSF4, RPA1, CLASRP, SOCS2, CDC25B, TRIP13, PKN2, CES2, DNAJB6, ZC3H4, UXT, GLS, NBR1, YWHAH, BMI1, EIF4EBP1, GRB2, TNKS2, ZMYM2, RPTOR, ZNF143, ARHGEF2, ID4, PLSCR1, EP300, PLEKHM1, RFC5, CDH3, USP16, MYO10, ZMPSTE24, TRIM24, IFNAR2, ZNF274, KIF14, CDCA4, FAM3C, RBM15B, HAX1, PRKDC, ADO, ORC1, PYCR1, GPER1, AMDHD2, IMPA2, RALA, MAP3K20, TSKU, WWOX, GABPB1, ICMT, NFYB, SHC1, GSS, CLTB, LDHB, SLC35A3, FAIM, TOP2A, MCTS1, SIRPG, GET1, TIAM1, BAMBI, CD24, EAPP, DNAJA3, NR2F1, CSNK1A1, HSPA8, REEP5, JAK2, SMAD1, MYD88, TBK1, PTCH1, GCH1, PUM2, RALB, FAH, TMEM127, EXT1, H2BC21, POP4, FDFT1, DENND1B, BTBD3, CYP1B1, SMARCE1, PBX1, WNT10B, GCLC, SFN, ZMIZ2, SLC25A13, ARPP19, ADAT1, ADCY3, RABGGTA, HDGFL3, UBAP2L, FEZ2, MSRA, KCNMA1, DVL1, CTSV, ST7, TTF1, EIF2S2, ABCA3, FCHO1, POU2F1, USP6NL, DHFR, TAOK3, NET1, JMJD6, STIMATE, CEMIP2, ATR, PRDM1, CNPY3, CCP110, B4GALT4, UBR7, ARID5B, KHDRBS1, MST1, FIS1, DYRK3, CTSD, SUZ12, APPBP2, APBB2, AARS1, PRKAR2A, LYRM1, MTA1, NEK2, METAP2, SETDB1, SS18L1, PLAT, TDRD3, FAM114A2, BLMH, FOSL2, DNAJB12, PLXNA2, SH2B3, ELK1, CREM, HDAC2, CYP51A1, GPRC5C, PLPP1, C2CD5, COPS5, CCND1, TIMP2, CRADD, TCF7L2, TCEA2, ABCC1, FKBP14, RELB, POLE2, SLC25A4, EHMT2, PSRC1, PTPRK, DDB2, FOXP3, CEACAM6, NDUFA2, BECN1, LHX3, KLHL21, ATP2C1, DIPK1A, AFG3L2, ABCD3, DDOST, CDK19, LYPLA1, BID, PACSIN3, CA2, QTMAN, SH3GL1, PDPK1, NPM1, DLD, ST3GAL5, INPP4B, WT1, KBTBD2, EIF4B, IL13RA1, XBP1, COPB2, RPS6KA3, CEP57, RNLS, ATG5, KDR, ACD, PDXK, BUB1B, DDIT4, MYCBP, UBE2E3, ALDH3B2, PPP1R8, UBE3B, TFE3, SERTAD3, MRPL19, FOS, MLST8, MGST2, TNFRSF1A, NCF2, SORBS3, MTX2, VDAC1, CPE, LRP4, PRKAR1A, CTBP1, MXI1, METTL1, KDM5A, ORMDL3, AKAP8, UBE2J1, GTF2E2, GNA11, GNB5, MEF2C, HS3ST3A1, CD19, P2RY2, NUDCD3, CCNA2, RPL7, CARMIL1, MTERF3, GPC1, WRN, HEY1, TMED10, ERBB2, CEP162, KCTD2, CDX2, SIK1, VPS8, ANKRD49, FOXO3, AXIN1, PIN1, SCARB1, WIPF2, RAB1B, SLC25A22, RALBP1, SNX7, BUB1, NUCB2, SLK, XPNPEP3, HDAC3, ETV1, HIF1A, LRRC40, ACO2, IL6, WEE1, PIGB, ZNF318, HIGD2A, CHERP, PHB2, RFNG, DAXX, ATP1A3, TTC3, ACAT1, MPZL1, WDR7, RIDA, RIOK2, ASMTL, SMAD2, GLRX, ALDH5A1, FAT1, SCCPDH, SACM1L, NISCH, MBNL2, SOD1, PAFAH1B3, TUBB3, DHX29, FTSJ1, ZBTB14, LGMN, SPDEF, CDC45, NBN, LIF, TFG, C2CD2L, GM2A, TRIB3, HSPA14, TBC1D31, PPP2R3C, CRTAP, ASCC3, DDIT3, TOMM34, CASP3, DNAJB1, EIF2B2, ZNF629, ANXA7, MAST2, FLT3, TAOK2, ABCC3, TUBB2A, MGLL, NOLC1, CTCF, ROCK2, SP3, CAST, MB, LGALS8, C2CD2, PRCP, ACSL1, ADGRA3, HSPA4, PGM1, TOP1, PSIP1, CLK2, SEC24B, SEC14L1, EWSR1, HACD1, MAPK9, TJP1, PRPF4, RAB11FIP2, ERBB3, PLOD3, PUF60, RRP1B, INPPL1, SLC2A1, TNIP1, MPL, NRBP1, PLAU, DERA, AK2, FSD1, BRCA1, GNAI2, TFCP2, EIF2AK3, FGFR4, MINDY1, MTF2, PMS1, PAF1, SMC1A, SCYL3, B4GALT1, DHCR24, LRRK2, LASP1, HSPA9, IGFBP4, PRKACA, NFKBIA, POLR2D, MELK, TBX3, SFPQ, HLF, NR2C2, CHN1, UBAP1, TBCB, IFNGR1, SAP18, SGCB, MAPKAPK5, PPP2R1A, EIF1B, MDM2, TTK, KCNK1, CLSTN1, FOSL1, GNA12, CDK6, TIPARP, CASC3, COQ8A, KHDC4, STAM2, PUS7L, SET, PAN2, CS, UVRAG, RFC1, YWHAZ, PLS1, CANX, AKR1C3, PBK, PAFAH1B1, POLR3B, TXLNA, DPYD, LRRC32, NF1, CHD8, POLA1, RFX5, YME1L1, HOXA5, APC, DSG2, ITGB4, SCP2, POLQ, UTP14A, DRAP1, CXCR4, CHIC2, EML3, ABCC4, BRPF1, ATF2, ESR1, OXSR1, GALE, CPNE3, TRIB1, GSK3B, SERPINE1, SRF, ZBTB35, TENT4A, SHB, MEGF9, SMARCB1, CTLA4, UBE2A, SRP14, TSPAN6, ZBTB46, SENP6, CTSB, AFF1, TRADD, SGK1, RB1, ADSS2, CRK, SMARCA4, CDKN1A, CHEK1, STAT6, TMEM97, BAG1, NPDC1, SPTLC2, SMAD7, SOX4, CD44, SUCLG1, PIGK, PRKCZ, CALM2, MBNL1, ZW10, NIPSNAP1, NFE2L2, ACADM, ADRB2, IDE, CHCHD7, NR3C1, LIPA, ZDHHC6, MAX, RIPK2, FPGS, ABCB7, RAD1, FBRS, G3BP1, TNFAIP1, TXNRD1, PTTG1, ADRA2C, RNF167, ZNHIT3, STK3, POLR1C, TPI1, RPS6KA1, PRKAR2B, BNIP3, SNX11, STMN1, FYN, EPN2, ALDOC, GTF2I, FIBP, DECR1, RNF145, CLK4, TUBB6, SRSF3, TLCD3A, CD99, FURIN, NUAK1, SQSTM1, CDK4, SUFU, DENND2D, SP140, LPAR2, CYCS, NCOR2, CREBBP, PRKCA, ELF4, SLC16A1, SESN1, SQLE, CYB5R3, BAZ1B, GNPDA1, NLK, STUB1, CCNE1, HMGCR, PLSCR3, GATA2, CRKL, NRAS, PNP, KDELR2, PPP1CC, IL1RAP, XPC, LBR, GLUD1, DICER1, GLIS3, ATF1, POR, CYB5A, ARNT2, GPR137, PJA1, MICALL1, PTPN11, XRCC5, KDM3A, PAX6, PCNA, LRRC41, RSU1, JADE2, TCFL5, PPARD, TP53, CLPX, ALDH18A1, PRKCH, DR1, KIF5C, KDELR3, DHRS2, RAD9A, ID1, NAA50, HOXC9, HOOK2, FBXO5, TEX10, AKAP9, RPL22, DNMT1, TGFBR2, FZD5, PER2, WASF3, RAC1, SMAD6, HTRA1, TARS1, ETFB, PPIA, HRAS, NUSAP1, PLK2, TPMT, TBXA2R, TMEM154, AKR1C2, HMGA1, ATP6V1F, SMAD3, LRRC18, TRAK2, PPP4R1, CNDP2, ZNF395, TMCO1, HAT1, GOLIM4, HTATSF1, IMPA1, ABAT, PARP2, CSNK1D, ABCF1, PPP3CA, CCND2, ENOSF1, STAT5A, DNAJC15, MSRB2, HOXA9, IPO13, COPZ1, PTPN1, EZH2, BAG3, CCT8, NFIL3, AGL, ERBB4, PURA, PCSK7, SLC11A2, CBS, RBKS, PKD1, RYBP, MLEC, NPEPL1, GHR, MYBL2, BCL2L1, MAP3K7, CDK5, STK17A, HSPD1, RAB21, PTPN12, GRB10, KIF20A, BRD2, POLA2, INPP1, RNASET2, CDKN1B, NFKB1, BCL10, CA12, DYRK1A, SLC1A4, HSD17B7, TMEM174, UBE2L6, CXCL2, ASAP2, FANCA, PDS5A, MAMLD1, GMDS, S100A4, ALAS1, PIK3R1, PANK4, POLB, PCK2, CSNK2A1, CLEC16A, GRN, MAP3K4, PCCB, FABP4, SMURF2, CTNNB1, CDK8, AP1B1, UGP2, RPIA, BIRC5, STAT3, NPC1, TOMM70, ME2, GYS1, ATF3, CHAC1, UBE2C, STAT1, HEBP1, TGFBR1, ITFG1, STK39, CALCOCO2, MAN2A2, PUS10, NDUFA5, PHKG2, ZBTB5, PLEKHJ1, PDIA5, DHX16, BAG6, VPS26A, EIF2AK1, UBL5, LAMTOR3, FEZ1, NIPBL, TMEM109, HES1, HEATR1, DCTN6, ASNS, RELA, ALDH7A1, RPN1, GATA3, EPHA2, NR2F6, ABHD6, FBXL12, ALDH6A1, PPIC, CASP8, RRM2, ADI1, GSTT1, NENF, NNT, MPC2, CEBPG, YBX3, GTF2B, MAPK1, TM9SF2, IKBKE, HINT1, SLC35F2, FHL2, CTTN, ATP1B1, NCOA4, E2F1, TBC1D9B, RRS1, ABCG2, ELOA, NDRG1, DDX5, DPH2, SUPV3L1, RPS6KL1, NEK4, SMYD3, SSBP2, GPATCH8, SCAF8, COPS7A, RBM15, GAPDH, MAD2L1BP, PLCG1, NSD2, ATP5F1D, IGF2R, EPHB4, XPNPEP1, PPP2R3A, LYPD3, GSR, BZW2, DDR1, PMPCB, HSPB1, ALK, ZNF451, CREB3L2, IMPDH1, FGFR3, CEBPB, CACNA1C, ROCK1, BCAT2, COG7, CAPN1, GGA2, SNRPD1, AIRE, MEF2A, ZNF217, PDS5B, ADNP2, MET, BAD, PMF1, DNAJB2, UBE3C, GTF2A2, CDK2, YTHDF2, NF2, ADAR, FOXJ3, GFPT1, ILK, TYMS, UCK2, HSP90AA1, E2F3, PDGFRB, PPP2R5E, CEP55, TLE1, HDAC4, NOTCH2, TP53BP1, ZFP36, NUP133, TCEA1, CALM1, WHRN, DDX42, XPO7, SOAT1, ADAM15, PMAIP1, CSNK1E, HSPB8, IRF9, TES, MAPK14, TP53BP2, UBE2D3, MYB, SIAH2, RAB31, ITGB1, BCL7B, EIF4G1, NUP88, SPRED2, GARRE1, E2F4, CEBPA, EPB41L4B, FAS, CIAPIN1, NSA2, ISOC1, PLAUR, MEST, EIF5, RUVBL1, IFRD2, CAB39, PSMD1, MAP4K4, RPS7, CDKN2A, SLC25A14, PSMG1, ARNT, ANKZF1, NEK7, DOK4, DPF1, SLC16A6, VPS72, PARP4, UBE2D1, ELOVL6, ARL4C, MECP2, PAFAH1B2, ALG9, AREL1, PRKCE, SLC75A1, TOPBP1, CDC7, EIF4A2, PRR7, ABCC10, IKBKB, GLI3, EED, SFMBT1, GAA, STXBP1, RASA1, DCTD, DNAJC12, IFIT5, EPB41L2, SEC24C, EPS8, ATP1A1, ABHD4, ALDH1A3, IRS1, MLH1, TGDS, PPP1R14B, ZNF331, EIF2B3, SMARCD2, SC5D, RRAGA, PGRMC1, LAMB1, TPR, RORC, CALU, VDR, SIRT1, HSPA5, CMPK1, PTPN2, EPAS1, EFNB3, SDHB, RGS2, HMGCL, ZNF672, EPRS1, NAT1, TXNDC9, AKT2, PDGFRA, CREB1, OXTR, HGS, JUN, COX5A, ADCY9, TAF15, RNMT, CDK1, FDX1, FOXO1, NTRK1, RPF1, BCL2, STX4, CANT1, MALT1, RBM34, ADH5, SLC37A4, FBXO11, PRUNE1, YAP1, TBP, PREB, CROT, CYTH1, CDKN2C, DCPS, FBP1, SPAG7, CRYZ, IGFBP2, TNFRSF21, CCT7, SMNDC1, CBR3, SRSF4, ARHGAP1, COG2, SRPRB, CYP20A1, DMAC2L, MLLT11, ARID4B, PPP2R5A, PSMD10, TSC1, MED28, KIFBP, NDFIP1, FASTKD5, ITGAE, USP1, MBOAT7, BLCAP, SH3BP5, KRAS, STK10, ITGB1BP1, BPHL, ETS2, ID2, PRPSAP2, CASP9, VGLL4, MYDGF, GMEB2, ABCF2, IL2, CALR, ADAM10, SMG7, P4HTM, RAP1A, PCBD1, CBR1, E2F6, AKR1C1, NTRK3, SMC4, MAP3K14, KIT, SETD1B, DHDDS, HMOX1, FANCG, PSMB2, RARA, ZNF589, ACBD3, GIPC1, TMEM131L, NVL, NONO, ABCA5, YES1, HSP90B1, ERAP2, EGF, BICRA, PANK2, STX1A, TLE5, LAMA3, KEAP1, NDUFA3, ANXA1, NCAPD2, TBC1D15, RAD23B, RAB3GAP1, TCF12, MRPS16, RNPS1, MAP4K3, TEK, AP4S1, TFAP2A, SP110, POLD4, PML, ATP6V1D, ACAA1, SQOR, PPIE, ATP11B, ZNF586, CCNF, SRSF8, DSE, PCMT1, WNT1, BRCA2, PRMT3, ALDH3A2, CTNNAL1, PHKA1, P4HA2, WASHC5, BLTP2, LAGE3, NTAN1, CFLAR, TWF2, MYCBP2, AKAP11, PEX12, BCL3, SCNN1A, PAICS, NRIP1, MYC, BRD4, INSR, GADD45B, TRAM2, WASHC4, CALM3, MSX1, SHMT2, UQCRFS1, INAVA, ALDH9A1, TCERG1, DUSP22, VRK2, TNFAIP3, CDK7, NUP93, E2F5, POLR2A, CRELD2, PRKCD, STAM, CTNND1, ABCF3, PRKACB, CCDC86, TATDN2, ACLY, RHOBTB1, ELAVL1, CHMP4A, SCAP, ACAT2, CIRBP, EDEM1, PHKB, CCNB2, CEBPD, PKIG, ITSN1, SYF2, ERCC5, ZER1, SRRM1, TLK2, MAPKAPK2, TPM1, ZMIZ1, PXMP2, CTSL, STAMBP, GGPS1, BBS9, PHF2, NR1D2, SMARCC1, PREP, ATG3, NOL3, FAM20B, CHRM3, KLF5, HMGCS1, COX4I1, PIH1D1, WNT5A, PARP1, ATMIN, UGDH, FASN, FGFR2, HYOU1, ENOPH1, MAPKAPK3, ARAF, AIMP2, USP14, MAP2K1, RAE1, SNX13, PIM1, PIK3R4, TIMM17B, ABCC5, MAP2K5, IQGAP1, HPRT1, TCEAL4, PTPRF, CISD1, CLK3, LOXL1, HADH, CSNK2A2, H2BC5, ABL2, STK25, IDH1, KTN1, TSC22D3, COG4, SLC27A3, THBS1, USP7, TARBP1, GADD45A, SLC36A1, STXBP2, DHRS7, AKT1, NOTCH1, ZNF207, SOS1, CLIC4, RAP1GAP, RPN2, CHUK, SLC25A46, ASH2L, JAK1, TSEN2, PIK3C2B, FLT1, UFM1, PPP2CA, BCL6, CBFB, S100A13, VKORC1, ABL1, HS2ST1, HSD17B11, LSM5, TRAP1, PARN, HMG20B, PEX19, NOD2, SYNGR3, DNAJC1, ILF3, HK1, TRIM2, KIF2C, PRKCI, USP12, ELAC2, TFPI, NR2C1, EGFR, RXRA, SUCLG2, MBTPS1, HACD3, RTN2, IL4, SDHD, MED1, TSN, SYK, COMT, ELP1, TPD52L2, PIK3CA, SNX2, RAB4A, FUT1, PAK4, PTEN, YY1, TRAFD1, RAD51C, RPS6KA4, KDM5B, KIAA0753, NCOA3, UBQLN2, ZFX, HOXA10, ARHGEF5, IL10RB, ESRRA, HSD17B10, SLC35A1, VAMP7, YTHDF1, CREBL2, PCM1, LHPP, VEGFA, SIRT5, EIF2B5, IRAK1, OXA1L, KCTD5, MACF1, GSK3A, LDHA, CSK, ARFIP2, HADHB
Column: supp_gr.178194.114_Table_S10.xlsx-Indirect_regulation_LINCS_96H-Perturbagen
Caption: Supplemental Material

Genes (1735): MAPK1IP1L, SYPL1, CREM, RALB, MYBL2, EIF2B2, BCL6, GPRC5C, PPP1CC, IGF1R, PPIE, UNC13B, EAPP, GAPDH, POLA1, PMS1, GLOD4, RBKS, MAP3K7, PAFAH1B2, MPZL1, RPA3, LSM5, CEBPB, PLPP1, GSTZ1, PHB2, FLT3, HMOX1, KIAA0753, ZNF365, RHOA, TBP, ALDOC, FDFT1, KCNMA1, TMEM127, IL13RA1, UGDH, IL10RB, AR, NR1H2, ZNF274, ARNT, IARS2, ETFB, EIF2AK3, STK39, GLRX, SMC3, RFNG, MAP4K3, SPDEF, SMURF1, MICALL1, LSP1, UCK2, TBX2, NR3C1, CYCS, STK25, BTG3, SKIC8, HMGCR, RAI14, PJA1, AKR1C1, HDAC8, XPC, DNTTIP2, ALDH6A1, RALA, ZNF451, RYBP, HMGCS1, MAPKAPK2, WASHC5, MAP7, MYCBP, P4HA2, LIG1, CALU, ATP2C1, ROS1, PTPN2, EFCAB14, TMED10, PRPF4, NFIL3, CEBPD, USP12, UXT, TRAM2, BUB1B, MVP, DLGAP5, RELA, MBOAT7, TPI1, CARD9, PCNA, RAB11FIP2, NUMA1, BECN1, PREB, LSR, GFOD1, NEK7, LGALS8, NOD1, ZNF300, ASL, ATP6V0B, HNF4A, EPN2, TRIM38, SLC75A1, GYS1, ETV1, SAP18, MAMLD1, ESR1, FBP1, CCT8, TCF7L2, TCTN1, YTHDF2, SDHB, MYC, SERPINE1, CDKAL1, ABCC5, FDPS, TESK1, TRIP10, PIGB, BLTP2, CREB3L2, SMAD4, POLR2D, ILK, ENOSF1, CDC25B, EML3, RAD51C, CDC25A, SETD1B, SLC16A6, IL23R, SPEN, POLR2A, ACSL1, MCOLN1, IDH1, RPS6KA1, CEP57, RRS1, PPARG, MINDY1, ARID4B, SMG7, PRKAR2A, PHKA1, PAX6, EIF2B5, HTATSF1, LPGAT1, CHMP6, UGP2, YBX3, TSC2, SP110, DDR1, MAPK3, TCERG1, TBC1D31, CD83, HSP90B1, HTRA1, RARA, FASTKD5, CLIC4, GGPS1, SRPRB, RBM6, PLP2, PSMD4, SIRT2, RPTOR, NDUFA2, ARID5B, PKN2, AIRE, HDGFL3, BTG2, MRPL19, SACM1L, VKORC1, CAT, TM9SF2, CXCL2, ZBTB5, BCL9, LAP3, DPYD, NFE2L2, ERBB3, PRKCI, PRKAB1, POLB, PLK1, GNAS, NR2C2, EIF4B, NSA2, IL6, B4GALT1, NIT1, ZW10, JAK3, PIK3R4, COG4, NOD2, SUPV3L1, UBE2D1, FLI1, PARP4, SMARCC1, PSIP1, GNB5, KMT2A, AK2, PBX1, CHERP, DNAJC12, TPD52L2, LDHB, DCPS, RABGGTA, PDGFRA, CTSB, EDEM1, ZGPAT, TLE5, SPECC1L, CSNK2A2, PPP2CA, OXA1L, LSS, STK10, RBM34, DNAJC1, PRAF2, DHRS7, HDAC6, AKAP8L, ALDH1A3, FAIM, MTERF3, PLEKHJ1, PEX19, YAP1, SET, CCDC85B, AURKB, COX5A, ST3GAL5, HMGCL, DUSP14, SMARCA4, WNT5A, LAMTOR3, COQ8A, DYNLT3, TRIB1, GPATCH8, PKIG, MECP2, DDX42, PDGFRB, NUP133, GRN, RAD9A, CALM1, STXBP1, IGF1, SCRN1, NENF, HSPA4, PPP2R1A, SRC, GALE, REEP5, FURIN, RRM1, IMPDH1, ABL2, MED28, AMDHD2, CA12, EGF, GTF2B, NT5DC2, MSRB2, BMPR1A, VGLL4, RRP1B, DIPK1A, PML, ST6GALNAC2, MTA1, TLE3, CREB1, KIF5C, HSPA8, PLS1, MAX, HDAC3, PARP1, IRF9, ZNF143, MTFR1, MED7, OXSR1, KEAP1, CASC3, COL4A5, CHIC2, MLST8, TGFBR2, SP3, MGAT4A, MSX1, TLR7, HOXA5, ZNF217, METTL1, CENPE, FOSL1, ADNP2, TIMM9, KTN1, CCND3, ATP5F1D, ASMTL, HLF, MAP2K1, AKR1C3, GFPT1, CBFB, DMTF1, SLC2A1, PHKG2, SMNDC1, RAB21, GLUD1, AATF, ENTPD6, PPP1R14B, KDELR2, CHUK, NUP85, NAE1, HGS, IMPA1, STAT3, CALCOCO2, ZNF629, SPAG7, CCDC92, SWAP70, PHF2, SNRPD1, DCXR, ARAF, NUDCD3, PUS10, TUBB6, KLHL21, STAP2, GTPBP8, BACH2, SIRT5, THADA, AXIN1, CDKN2A, P2RY2, ZBTB35, ANXA1, NFKBIA, RTN2, FOXJ3, PANK4, PIH1D1, TRIB3, ADAT1, STX1A, LAGE3, PLCG1, TYK2, NET1, CSK, TFDP1, MEN1, ICMT, TM7SF2, RRP8, TXNIP, DHX16, CRELD2, BHLHE40, CLTB, NOTCH1, BIRC5, LAMB1, LDHA, NTRK1, WDR6, MLH1, IFIH1, ABCC10, RIOK2, PER2, FEZ2, FAT1, IMPA2, PIAS2, WHR1, ADAR, ALK, ARHGEF12, SMAD1, HAX1, SFN, EPRS1, SH2B3, VRK3, MBNL2, NOL3, TOMM22, AGL, ALDH18A1, ZNF318, SMC1A, NSD2, FAM20B, ABCF1, LHX3, MAPKAPK3, TEX10, PRPF6, GABPB1, MAPK8, HOXC9, PACSIN3, RNF123, S100A13, TLK2, PANK2, LRRK2, ZAP70, PRKCA, NEK4, GSTT1, SENP5, UBASH3A, LRP4, RORC, GMNN, ZMPSTE24, GNAI2, CTSV, KIFBP, ZBTB25, B4GALT4, SIRT1, SFMBT1, ZER1, MAN2A2, NPEPL1, ZDHHC6, MST1, TOMM70, BCL10, SENP2, MRPS16, TFF1, TSPAN6, MEF2C, PIK3CA, TNFAIP1, SMAD3, BZW2, PLSCR1, EPAS1, WTAP, NDUFA5, BCL7B, ERCC1, POLD4, LRRC40, ALDH7A1, PAF1, PKM, PAFAH1B3, PARL, PRCC, CRKL, HEATR1, PTPRF, HSPD1, CYTH1, SESN1, SORBS3, ZFX, ASH2L, IFNAR2, C2CD2L, ALG9, CRTAP, RAB31, CAPN1, FOXO4, SMARCE1, SEC24C, SOAT1, RNLS, ATP1B1, CREG1, BAZ2B, LRRC41, TBK1, SUZ12, MAP2K4, ARHGEF2, PLK2, PXN, AKT1, RBM15B, HOOK2, DHPS, HSD17B11, LIMK2, DHFR, AARS1, SPR, AKAP11, SOD1, TNFRSF1A, ADRA2C, PSMD1, FOXP3, SHH, TSPAN4, SP140, SLC39A8, RXYLT1, SGCB, HOMER2, GLIS3, VRK1, NEK2, TXLNA, RPN1, KDM5A, MRPL18, PPP2R3C, KCNK1, POLE2, ATF5, PLXNA2, PRR15L, CDC45, FANCG, ABHD6, NSDHL, CABIN1, PCK2, PCCB, TMEM154, CD19, EBNA1BP2, SLC36A1, AHCY, NDUFA3, ENOPH1, CISD1, RPIA, PPP2R5A, AKT2, E2F1, LYN, SNX6, BLMH, CASP8, IL18RAP, PLAU, FAM3C, DVL1, TIMELESS, ETS2, DTNA, GSTM1, FIS1, TMEM50A, TLR8, FOS, THAP11, ME2, HSD17B7, NDUFB6, SULT1A1, MFHAS1, TGFBR1, CLSTN1, FTSJ1, COX5B, SCNN1A, SLC35F2, SIK1, SYK, CDA, TLCD3A, ZNF768, HSPA9, USP20, TOPBP1, UBE2D3, SEC24B, PAN2, IKZF1, ASCC3, CD58, TBC1D9B, RRP12, ACAT1, CDH1, FBXO11, E2F3, CD14, SMARCB1, CNPY3, VDR, RNH1, NCOA3, FAF1, CALR, ABCC1, PIK3CB, FANCF, PUS7L, SRF, SLC35A3, SNX7, MBNL1, UBE4A, CFLAR, EPHB4, POP4, ITGB1BP1, CCP110, ABCF2, PGRMC1, H2BC12, PDIA5, SLC25A46, STK38L, SC5D, NONO, RPS6KA4, GOLIM4, NPM1, CMPK1, SPAG4, LIPA, NUSAP1, GTF2E2, ZMIZ1, DAP, ESRRA, PRKCH, EXT1, MYCBP2, DNAJC15, BTG1, UBE2C, FUT1, FANCA, TPMT, PRUNE1, SUCLG2, CACNA1C, FKBP14, TOP2A, PPP1R8, BCR, TOMM34, CEBPG, TGDS, COPZ1, CISH, COG7, APC, SMAD2, PTPN11, EZH2, RPS6KA3, MSMO1, ELK1, IL2, IFNGR1, ARNT2, CGRRF1, MCUR1, MYCL, TERF2IP, CRADD, GADD45A, CDK6, IL6ST, LIF, SIAH2, PREP, CYP1B1, UBQLN2, CIRBP, WDTC1, NLK, EIF2AK2, FGFR1, ACAT2, PAICS, NRAS, NUP93, POLR2I, EED, BICRA, DPH2, GSS, KAZALD1, INSR, GM2A, NR2C1, CCNB2, ROCK2, ATP6V1F, ALDH9A1, DDX49, PYCR1, TNFRSF21, RPL7, ATR, ERLIN1, DDIT3, ALMS1, MSH2, ABAT, TBX3, FBXO21, TIMM17B, LRRC32, FBXL20, VPS28, IRS2, ATP6V1D, TAGAP, VEGFA, NR1D2, VDAC1, VHL, DMAC2L, SLC16A1, RPS6, ANKRD55, ANKRD10, APPBP2, BLVRB, ANXA7, ADGRG1, RAP1GDS1, NF1, TPM1, DUSP22, BRD3, SULT1A2, EIF2B3, POLG2, NGRN, DDX10, FKBP1A, AKAP8, EIF4EBP1, KIF14, PTEN, NUDT9, PPP2R5E, LYPLA1, STAT1, IRGM, ITGAE, CTTN, FGFR3, CDK5, SIAH1, MGLL, TES, GOLT1B, COX4I1, TFG, GOT1, F3, RIPK2, ATIC, ITFG1, CSRP1, AREL1, APBB2, DDB2, FCHO1, PTK2, EP300, DUT, MELK, DHCR24, STUB1, TBXA2R, DNAJB1, KIT, TP53, PDLIM1, WRN, PIP4K2B, NRIP1, KHDRBS1, RRM2, ZBTB24, MAP2K2, BBS9, GRB2, IGF2R, STK17A, NFKB1, TUBB2A, DNMT1, SMURF2, CYP20A1, GAK, OXCT1, POR, TMEM174, WIPF2, TGFA, IRF3, ABCG2, NNT, IFRD2, ZNF586, CREBL2, STAM, NCOA4, CD320, CBS, IL4R, ABCC4, TATDN2, PPP2R3A, RUVBL1, TRAK2, IDH2, AKR7A2, ACBD3, NSD1, JAK1, RNASET2, GPR35, SCYL3, NFYB, HBE1, ALDH5A1, SLC7A5, TFAP2A, EPHX1, WDR7, MET, RFC5, SNX2, VPS26A, MAN2B1, PSMB2, STAM2, CTNS, G3BP1, MARK4, NUP62, BAZ1B, STXBP2, HSPB8, HACD1, EWSR1, OXTR, PIM1, STMN1, TENT4A, DR1, RNF145, HUS1, JMJD6, CEP72, SNX13, NBR1, ABCC3, HOXA9, CXCL8, POLQ, DCTD, MDM2, ESR2, CPSF4, ERG, CES2, MYCN, SHB, LGMN, CDT1, INPPL1, SLC35A1, TFCP2, PKD1, VAT1, PRDM1, CROT, RAD1, MAPKAPK5, RB1, RPS6KL1, LRP10, ZBTB46, NQO2, KCTD2, CTNNB1, MAPK9, HDAC2, DLC1, GATB, EBP, XPO7, NPDC1, PHGDH, YWHAZ, REL, RPP38, CCT7, SLK, DAXX, ATG16L2, LACC1, NR2F1, UTP18, SCAND1, IGFBP2, RBBP6, WASF3, SYNGR3, INPP4B, PRR7, INSIG1, AURKAIP1, RPS6KB1, GCH1, NUAK1, DNM1, COQ3, TRAFD1, DENND2D, HDAC4, MCTS1, E2F4, LCN2, NAMPT, CCDC86, TAF15, DYRK1A, STK33, PCBD1, SCP2, NIPSNAP1, CBR1, NTRK3, TBCB, PPM1D, LBR, TSC22D3, BPHL, MAP3K4, FBXO5, TP53BP1, CEP43, UBE2A, CSNK2A1, YBX1, STAT5B, BACE2, VAPB, ABCA3, ADGRA3, AURKA, SMYD3, DHCR7, CYP51A1, GSK3B, TYMS, WNT1, RAB1B, TBPL1, UTP14A, ATP1A3, CARMIL1, DNAJA3, MTHFD1, CASP9, GARRE1, FBRS, CTSL, PLAUR, KLHDC2, ANO10, SMC4, THBS1, EEF1D, PRP4K, FOXO1, QTMAN, KIF2C, BCL2L1, SRSF8, HRAS, ID2, FABP4, FASN, NELFE, CNOT4, DICER1, CHN1, NGFR, PEPD, CLASRP, ARHGAP1, MAP3K20, IRS1, ORMDL3, MB, ATF4, NISCH, TSPAN3, QRSL1, DRC8, BCKDHA, TIPARP, ZC3H4, POLA2, TMEM131L, PRKCD, KAT6B, TWF2, TSC1, PGM1, CLK4, SKP2, RNMT, BLCAP, SLC35B1, C2CD5, TCEAL4, DNAJB6, ABCA5, DDX5, SFPQ, METAP2, NMT1, OAT, HAT1, LAMA3, TEK, CS, IDE, NF2, LYPD3, GNPDA1, EIF2AK1, CIAO3, SS18L1, BCL3, DHRS2, TAL1, ADRB2, TM9SF3, TAOK3, USP6NL, SPTLC2, TTF1, CCND1, IL27, E2F5, ADAM10, TLE1, ADA, HADH, NOTCH2, TCTA, ATMIN, ERAP2, BID, PLA2G15, HSPA14, VPS72, YY1, BCL2L13, JAK2, XRCC5, TFPI, IL4, USP1, PDPK1, LRPAP1, P4HTM, ALDH3B2, TAOK2, NR2F6, CRYZ, COASY, NBN, CLCN3, ARHGEF5, HSP90AB1, PHKB, NIPBL, SEC14L1, NPC1, NAA50, TNIP1, TCFL5, STAT5A, EHMT2, CLK2, NSFL1C, VRK2, GAA, DNAJB2, STK24, ATM, GTF2I, KRAS, NVL, ATG5, GNA12, BLM, MXI1, H2BC21, DDOST, ABCD3, RALBP1, FBXL12, SH3BP5, PURA, PTPN1, ZNF395, LHPP, ELAC2, TXNRD1, SHC1, ATP1A1, TRAP1, CDCA4, CDK7, CERK, HSD17B10, ATG7, PPOX, CRK, IKBKB, ST13, CD99, PIK3R1, PLEKHM1, DCK, GFOD2, RHOBTB1, CPNE3, ISOC1, AKR1A1, NUDT6, TXNL4B, TP53BP2, MACF1, HIGD2A, SLC25A14, TNKS2, ICAM3, PPIC, ETFA, LASP1, H2BC5, ELAVL1, FADD, KCNG1, TMCO1, GMEB2, EPS8, INS, RPS7, FLT1, ZNF669, MBTPS1, PPIA, SLC25A4, STIMATE, PYGL, GATA2, MPC2, HSPB1, COMT, TSPAN8, ADH5, MEGF9, ORC1, EIF4A2, DOK4, TSN, ERBB2, GRWD1, BRCA1, SRRM1, EGFR, E2F6, COPB2, FKBP4, HSP90AA1, FOXO3, ANKZF1, PBK, SDHD, XBP1, CEP162, ARPP19, IGFBP4, PLOD3, ERAP1, CAMSAP2, ARFIP2, PNKP, NUP88, TNFSF8, CEMIP2, CXCR4, SCCPDH, OTUD3, CA2, CALM3, RSU1, PPP4R1, MYO10, ACADM, FAS, ALDH3A2, GMEB1, ILF3, CCNE1, GFUS, RPA2, HINT1, AIMP2, ZNF589, VPS8, CEACAM6, CLEC16A, TRIM24, ACAA1, SHMT2, RCHY1, PLAT, HFE, CHMP4A, DHX29, EFNB3, MYDGF, EPHA2, ITSN1, MAP3K14, AKAP9, PRKACA, MLEC, HEY1, AMIGO3, RGS2, EIF4E, PRPSAP2, DYRK3, HMGA1, USP22, CPE, PRCP, TIMP1, NR2F2, ASNS, JUN, CTNND1, TARS1, PPARD, AKAP1, KHDC4, FHL2, CLPX, ERCC6L, NCF2, SCAP, LSM6, CSNK1E, NOSIP, TCEA2, PSMD10, USP14, SNX11, GATA1, DHX8, ARL4C, CTLA4, ITGB5, CTCF, SRSF4, CD44, TRAPPC6A, CHAC1, PRKAR1A, ZNF384, MCM3, TNFSF4, ITGB4, RFC1, NCOR2, TSKU, NAA25, PEX11A, MEF2A, GRHPR, HDAC1, RAD51, MYD88, TMEM97, SMAD7, SKIC2, SDHC, CTSD, MAST2, CTNNAL1, WEE1, CD24, PIN1, GGA2, TTK, CBR3, RNF167, ZFP36, ALAS1, RAP1GAP, UBE2E3, RIDA, PARP2, TMEM109, PRMT3, NDFIP1, GLI3, NOLC1, FAH, GPR137, SQLE, UQCRFS1, SPRED2, POLR2K, POU2F1, ABCB6, HSPA5, RHEB, BCAT2, TGFB1, TOP1, ABL1, PECR, FSD1, RTCA, CETN3, KAT6A, TNFSF15, ATF3, PXMP2, ST7, TJP1, IFIT5, ZNF672, PTPN12, TIMP2, GGCX, PAFAH1B1, PDHX, RYK, HDAC5, STK3, VAV3, TFRC, CANT1, PSMG1, GPR65, KBTBD2, CREBBP, IMPDH2, IRAK1, HADHB, FAM114A2, MAP4K4, STAMBP, TNFRSF10B, SENP6, COPS7A, CDKN1B, GADD45B, KLF5, CALM2, MRPL12, INAVA, MPDZ, RAB4A, HERC6, YKT6, RRAGA, CDK4, INPP1, SOCS2, ABCF3, XPNPEP3, ZNF207, RPF1, LYRM1, MAD2L1BP, EIF5, WT1, IPO13, IL1RAP, COX7B, RET, CDK1, PSMD5, SPA17, LZIC, HPRT1, EPB41L2, BAMBI, CDC7, BDH1, IQGAP1, DSE, TBC1D15, RBM15, CHCHD7, RPL22, DUSP11, H2AZ2, HERPUD1, GET1, HS2ST1, FPGS, GLS, RAD54L, ERCC5, HIF1A, EIF1B, ROCK1, ETS1, TIMM22, CTBP1, CSNK1D, PAK4, SLC25A28, NTAN1, EIF4G1, SGK1, BCL2, ADAM15, TRIP13, ITGB1, BCL2L2, C1QTNF6, WWOX, SMAD6, EIF2S2, PIGK, POLR3B, STAT6, WASHC4, SOS1, TCF3, ATF2, CDK8, GATA3, HK1, PTPN22, ADO, DLD, PIK3C2B, UBE3C, NQO1, BAG1, CCND2, LCK, RAB27A, PTCH1, ABCB7, CTRB1, GIPC1, MYB, BNIP3, FEZ1, PRSS23, PUF60, CLK3, ECH1, CDK2, ACO2, GNA11, METRN, MGST2, PTTG1, GSDMB, UBAP2L, FGF2, LPAR2, TXNDC9, BRD4, GSTM2, DDIT4, ADCY9, AKAP13, UBE3B, MAP2K5, RAF1, FDX1, SUFU, SEC16A, GPC1, SOX4, SRP14, HS3ST3A1, NUCB2, SQSTM1, CNDP2, GMDS, SLC2A6, RPL39L, SIRPG, SMARCD2, KDM5B, KIF21B, MALT1, TCF12, AP4S1, FGFR4, ELP1, DERA, PCSK7, TRAPPC3, MTHFD2, CIAPIN1, G6PD, TDRD3, PRKACB, UVRAG, ZPBP2, RAP1A, FBXO7, TSEN2, CYB5R3, PDS5A, GPRC5A, RPA1, DECR1, STK11, RAC1, ACLY, CDCA8, CDKN2C, CANX, ANXA5, NRBP1, TTC3, BRCA2, PNP, SLC1A4, GSR, PCM1, RAE1, FUT2, IKBKG, TPR, YWHAH, STX4, PRKCZ, PPIF, BRD2, MTOR, CHRM3, MSH6, HES1, S100A4, PPP3CA, DRAP1, PRKCE, ELF4, CTRB2, IKBKE, WNT10B, IGHMBP2, RUNX1, GCFC2, PCMT1, BUB1, MRPS2, SCARB1, VAMP7, ELOVL6, UBE2L6, PAX8, HOXA10, POLR1C, ERBB4, SYNE2, ATG3, ATG16L1, GCLC, HORMAD2, RXRA, ZBTB14, RAD23B, COBL, SLC5A6, CDX2, ACOT9, C2CD2, DCTN6, MAPK1, MPL, TRIM13, SUCLG1, TRIM2, DENND1B, DEK, USP7, LOXL1, KDR, ZNF134, FYN, PSRC1, FOSL2, ERCC3, PDXK, BMI1, MEST, RPS19, ECD, FGFR2, GPR31, DCUN1D4, NAT1, GHR, BTBD3, ZNF331, PRKDC, TRADD, GSTP1, NCAPD2, CSNK1A1, LRRC18, MED1, TCEA1, AFF1, CHEK2, TNFAIP3, PMM2, STK38, FZD5, CEBPA, PLSCR3, YTHDF1, ACD, PSMB1, ZMYM2, GTF2A2, IER3, SRSF3, TUBB4B, BAD, SCAF8, AKR1C2, SLC11A2, SH3GL1, YME1L1, FIBP, TUBB3, PDS5B, ARG1, PMAIP1, WFS1, MAPK14, YES1, ADSS2, PWP1, CHD8, F12, CASP3, ZMIZ2, RNF186, RASA1, RPN2, CCNA2, CYB5A, ID1, SETDB1, CHEK1, NDRG1, BLVRA, TCIRG1, SLC29A2, SEC61A2, ELOA, CASK, TFE3, RAB3GAP1, PTGER4
Column: supp_gr.178194.114_Table_S10.xlsx-LINCS_interactome_144H-Perturbagen
Caption: Supplemental Material

Paper: PMC4315299 (part 8 of 9)
